Paper: PMC7716632
Gene lists read by software from the paper's tables and supplementary files (Rummagene). Names were converted to human gene symbols, whatever the organism studied; row order is not kept.

Column: etm-21-01-09495.nxml--Unnamed_1
Caption: APOAI (4,419.72), CLU (1,532.24) and two undefined peptides (6,816.51 and 6,844.58) were successfully sequenced (**Table III**)  List of detected sequencesProtein symbolMYADMKRT18FGA-AGTAPOAICLUASL
Genes (6): AGT, ASL, CLU, FGA, KRT18, MYADM
